Paper: PMC9843870
Gene lists read by software from the paper's tables and supplementary files (Rummagene). Names were converted to human gene symbols, whatever the organism studied; row order is not kept.

Column: 12967_2023_Article_3878.nxml--Gene
Caption: tumorigenesis. It has been proven to affect oncogenic pathways and multiple cancer phenotypes (Table **1**)  The causes and consequences of mitochondrial dysfunction in different cancerDRP1FIS1MFN1MFN2NRF1NRF2OPA1PGC-1αPINK1SIRT1TFAM
Genes (8): MFN1, OPA1, MFN2, FIS1, TFAM, SIRT1, NRF1, PINK1
